Gene lists read by software from the paper's tables and supplementary files (Rummagene). Names were converted to human gene symbols, whatever the organism studied; row order is not kept.

Genes (12): MMP1, MMP12, MMP13, MMP2, MMP3, MMP7, MMP8, MMP9, TIMP1, TIMP2, TIMP3, TIMP4
Column: mv-v21-1162.nxml--Analyte
Caption: and MMP2 were present at the highest concentrations, ranging from 4 to 25 ng/ml (**Table 2**)  Aqueous humor analyte concentrations in cataract control versus POAGMedianTIMP1TIMP2TIMP3TIMP4MMP1MMP2MMP3MMP7MMP8MMP9MMP12MMP13

Paper: PMC4605751
